Source: Rummagene, which extracts columns of genes from supplementary tables. Genes are given as human symbols even where the study used another organism, and not in the table's order.

Genes (133): ABCD4, AHCYL2, ANO9, AP3D1, ARAP2, ATP13A5, ATP8A2, BNC2, C2CD4C, C3orf70, CENPF, CFAP107, CFAP77, CLEC9A, CLIP2, CNTLN, CNTN2, COG3, CPLX1, CTAGE1, CUL7, CYP2D6, DDIT4, DLG5, DLK1, DNAJB6, EFHD1, EIF5AL1, ENKUR, EYS, FHOD3, FLG, FOXD4L1, FPR3, GCHFR, GMDS, GPBP1, GPC4, GPR162, GPR179, GRIK2, HDAC3, HIVEP3, HOXC10, HR, IGFBP5, KALRN, KCNQ3, KLF4, KLHDC10, KLHL13, KLK11, LAX1, LIN28A, LMCD1, LRPAP1, LRRC2, MAGOHB, MANBA, MBD6, MED1, MEIS3, MOB3B, MOBP, MRAP2, MTDH, MTNAP1, NALF1, NET1, NMD3, NUTM2A, NUTM2D, OR13A1, OR1E1, OR2H2, OR5H2, OSBPL10, OVOL1, PCLO, PCSK9, PLEKHA4, PPL, PRAMEF17, PRDM7, PROKR2, PTGR3, REEP4, RNASEH2A, RNF185, RPH3A, RPL27, RPS6KB1, RRN3, RTTN, SCNN1A, SIDT1, SIGLEC8, SKIDA1, SLC35D1, SLC7A5, SMG8, SNRPA, SOHLH1, SPAG1, SPNS1, SSX2, STON2, SYNE1, SYT11, SYT16, TEX22, TM2D3, TNFSF14, TP53INP2, TRIO, TSPAN11, TTYH2, UBQLNL, UCHL3, UEVLD, UFD1, UQCRC1, USP13, USP37, VASP, WHRN, ZNF256, ZNF680, ZNF696, ZNF703, ZNF770, ZNF799, ZNF90
Column: mmc2.xlsx-Sheet1-gene
Caption: previously described stem cell markers at the proximal boundary of clonal patches (Figure 5B; **Table S1**)  Table S1. Differential Gene Expression, Related to Figure 5A list of the genes from RNA sequencing (n=3) that upregulated at the proximal start of the clone, including a previously documented putative candidate marker for stem cells (LIN28A, and KLF4, and prostate stem cells (DLK1)

Paper: PMC5565638
